Paper: PMC12059736
Source: Rummagene, which extracts columns of genes from supplementary tables. Genes are given as human symbols even where the study used another organism, and not in the table's order.

Column: 2757-8038-26-2-39444.nxml-Table_1-Unnamed_0
Genes (5): CX3CL1 CD200R1 CX3CR1 AIF1 CD200
